Paper: PMC9327320
Gene lists read by software from the paper's tables and supplementary files (Rummagene). Names were converted to human gene symbols, whatever the organism studied; row order is not kept.

Column: Table_1.DOCX-0-Gene
Caption: tissue disease-associated genes, including COL3A1, COL5A2, TGFBR1/2, SMAD3, TGFB2/3, FBN1, ACTA2, MYH11, and FLNA (**Supplementary Table 1**)  Click here for additional data file
Genes (44): ACTA2, ACVRL1, ADAMTSL4, B3GALT6, B4GALT7, BGN, BMPR2, CHST14, COL1A1, COL1A2, COL3A1, COL5A1, COL5A2, DSE, EFEMP2, ELN, ENG, FBLN5, FBN1, FBN2, FKBP14, FLNA, FOXE3, HCN4, LOX, LTBP4, MYH11, MYLK, NOTCH1, PLOD1, PMEPA1, PRKG1, SKI, SLC2A10, SLC39A13, SMAD2, SMAD3, SMAD4, SMAD9, TGFB2, TGFB3, TGFBR1, TGFBR2, TNXB
